Paper: PMC4994060
Gene lists read by software from the paper's tables and supplementary files (Rummagene). Names were converted to human gene symbols, whatever the organism studied; row order is not kept.

Column: cb6b00433_si_005.xlsx-30_TPM_p_0_05_2-fold-gene_name
Caption: cb6b00433_si_005.xlsx
Genes (213): KRT7 CWC27 PPIL1 NPM1 PRDX4 VPS26C TFG ANKRD1 ACOT7 ITPRIPL2 RWDD1 CSF1 LXN WDTC1 CBFB JMJD8 SH2D3A MAPK14 CENPK RPRD1B ARL6IP5 DENR SEC23A OAZ1 FERMT2 NRDC TMED5 UTP18 ZFAND1 CDC42SE2 VAMP3 UQCR10 RASD1 SMYD2 PABPC1 WDHD1 PTGES3 NCEH1 MGLL HPF1 ATAD2 NUCLEOLIN BNIP1 SCCPDH ANKRD46 PSMB9 POLR1B DHRS9 UBE2R2 PTP4A2 CCDC25 ROBO4 PRR13 BIRC3 CTSL LARS2 AURKA PRIM1 CXCL1 CMAS MZT1 PPP4R3A TCF19 P3H2 POLR3D SLC25A5 MAPK6 CSF3 POLR1F UBA2 EFEMP1 RPIA ESM1 FST PCSK9 C1orf174 AEN TTPAL BCCIP ITGA2 TMEM167B KRT80 SLPI DHRS1 AP2B1 NT5C3A STARD3NL IGFBP1 PTX3 TSN NECTIN1 DUSP5 TAGLN3 TNC TRIO SRPRA HYI CLSPN CENPB KCTD12 LBR ULBP2 PARP1 SAA1 ECI2 DUSP23 DDAH1 CCDC71L TIMM8B SPART MTPN PPT1 CHMP2B PRKRA UCHL3 COMMD8 TSC22D1 RTCA UTP3 CD46 ZFAND6 MPHOSPH10 THBS1 CAV1 MFSD2A HSPE1 SPOCK1 TMEM33 ZG16B PHF6 RGS4 RGCC NTN4 TAF9 BZW1 MCFD2 EGR1 CBR1 CLMP H2AZ1 EIF3A TEAD2 ATXN7L3B SOAT1 PBK AIDA FZD8 ANAPC15 TMEM263 CLMB VDAC3 ANP32B CNOT11 PTP4A1 HDGF EZH2 TACSTD2 GALNT5 TOP2B IL7R MSMO1 XPOT KMT5A STC1 PODXL2 UAP1 HTRA1 NCBP1 IPO7 TTL CACUL1 SOWAHC EGFR PROSER2 IL11 TMEM245 CLNS1A TOMM34 PDHX KISS1 SERINC2 GPBP1 TCEAL8 MYADM ZMPSTE24 PTPRU VTI1B EREG FXYD5 CEBPZ PPP1CC RNF103 SET TMEM158 MMP3 FNDC10 HTATSF1 MAX FAM111B ELK3 MOB3A SUMO3 TAGLN ARRB2 RAB21 CLCF1 RBM38 C8orf33 MRS2 GOLPH3 RPF1 SCG5 LCP1

Column: cb6b00433_si_004.xlsx-4-fold_p_0_05-Unnamed_15
Caption: cb6b00433_si_004.xlsx
Genes (6): NRP1 EGFR SLC1A5 HLA-B CD44 HLA-A
